Paper: PMC2686735
Gene lists read by software from the paper's tables and supplementary files (Rummagene). Names were converted to human gene symbols, whatever the organism studied; row order is not kept.

Column: 1471-2164-10-199-S5.xls-Tabelle1-Unnamed_1
Caption: Interestingly, many of the 2**5**  Additional file 5Matrix of the top 25 proteins (MetaCore analysis, GeneGo) against six healthy, five ni and five ulcer samples. The numbers give the log2 ratio of the expression values of the individual samples to the average of the healthy controls (similar to Additional file 4). Overexpression was calculated as described (see Additional file 4). The expression of the top 25 proteins is shown. The two "gene symbols" with no assigned proteins (LOC728320 and LOC100133862, see Additional file 4) have been omitted. The calculated overexpression data are also shown in Table 2  Click here for file
Genes (19): AQP9, BLK, CCL18, CHI3L1, CLC, CR2, CXCL13, CXCL8, FCRL1, FCRL3, FCRL5, FCRLA, IGL, LTF, MS4A1, NTN3, PAX5, RPL14, TDO2

Column: 1471-2164-10-199-S4.xls-sheet1-Unnamed_0
Caption: samples with the population of healthy controls (six control samples). From a total of 5**4**  Additional file 4Matrix of the 2,543 significant proteins (MetaCore analysis, GeneGo) against five ni samples. The numbers give the log2 ratio of the expression values of the individual IC samples to the average of the healthy controls. To make a ranking list of all proteins, the five ni data sets of each protein have been averaged ("Avg log2Ratio ni-vs-healthy"). From this number, the overexpression was calculated. Then, the table was sorted starting with the protein having the highest overexpression. Proteins that were more than 2-fold up- or down-regulated have been marked in color. In total, there were 1,417 proteins  Click here for file
Genes (2230): AADAT, AAK1, ABCA6, ABCC1, ABCC4, ABCC5, ABCD2, ABHD3, ABI2, ABI3, ABTB1, ACAP1, ACOT11, ACOT7, ACOX1, ACOX2, ACP2, ACP5, ACSL4, ACSS3, ACTB, ACTR3, ACVR1B, ACVR2A, ACVR2B, ACY1, ACYP2, ADA, ADAM17, ADAM22, ADAM8, ADAMDEC1, ADAP2, ADAR, ADCY3, ADCY7, ADGRF4, ADIRF, ADNP, ADNP2, ADORA2A, ADORA3, ADPRH, ADRB1, ADSS1, AEBP2, AEN, AFF4, AGAP6, AGBL5, AGFG1, AGO1, AGO2, AGTPBP1, AIF1, AIG1, AIM2, AK3, AK4, AKAP1, AKAP12, AKAP13, AKAP7, AKIP1, AKNA, AKR1C1, AKR1C2, AKR1C3, ALAD, ALCAM, ALDH1A2, ALDH3A1, ALDH3A2, ALDH4A1, ALDH5A1, ALDH6A1, ALDH8A1, ALDOA, ALG13, ALKBH7, ALOX5AP, ALS2CL, AMACR, AMN, AMPD2, AMT, ANAPC13, ANG, ANGPT2, ANKLE2, ANKMY2, ANKRD10, ANKRD13A, ANKRD17, ANKRD27, ANKRD28, ANKRD36B, ANKRD44, ANKRD50, ANKRD55, ANO4, ANO6, ANOS1, ANXA11, AOAH, AP1S2, AP3M2, APBB1IP, APLP2, APOBEC3A, APOL3, AQP3, AQP9, AR, ARF1, ARFGEF3, ARG2, ARHGAP15, ARHGAP17, ARHGAP24, ARHGAP25, ARHGAP30, ARHGAP32, ARHGAP4, ARHGAP45, ARHGAP5, ARHGAP6, ARHGAP9, ARHGDIB, ARHGEF3, ARHGEF6, ARHGEF9, ARID3A, ARID5B, ARL11, ARL3, ARL4C, ARL4D, ARMC10, ARMCX2, ARMCX4, ARMCX6, ARMH1, ARPC1B, ARPC5L, ARSD, ASAP1, ASB8, ASCL2, ASH1L, ASPHD2, ASPM, ASTN2, ASXL1, ATAD1, ATE1, ATF6, ATF7, ATF7IP2, ATG16L1, ATG4A, ATM, ATP2A3, ATP5F1C, ATP5PB, ATP6V0D1, ATP6V1B2, ATP7A, ATP7B, ATP8B1, ATP9A, ATXN7, AVIL, AXDND1, AXIN2, AZGP1, B2M, B3GALT2, B3GNT2, B3GNT3, BACH2, BAG1, BAMBI, BANK1, BAX, BBLN, BBX, BCAP31, BCL11B, BCL2A1, BCL2L2, BEND5, BEX3, BEX4, BHLHE22, BHMT, BIN1, BIN2, BIRC3, BLCAP, BLK, BLM, BLOC1S5, BMAL2, BMP2, BMP2K, BMP3, BMPR1A, BNIP3L, BOD1, BPHL, BRAF, BRCA2, BRF2, BTBD16, BTBD3, BTBD7, BTC, BTF3, BTG2, BTK, BTN2A1, BTN2A2, BTN3A1, BTN3A3, C11orf21, C11orf52, C16orf54, C16orf89, C17orf58, C1QA, C1QB, C1QTNF3, C1orf162, C1orf21, C1orf54, C2, C3AR1, C3orf52, C4A, C4B, C6orf89, C8orf48, CA12, CA4, CAB39L, CACNA1A, CADM2, CAMK2G, CAMK2N1, CAMK4, CANX, CAPN3, CAPN8, CAPS, CARD16, CARD8, CASP10, CASP4, CAST, CASZ1, CBL, CBLN2, CBX4, CBX5, CBX6, CBY1, CCDC138, CCDC167, CCDC34, CCDC50, CCDC88C, CCL11, CCL13, CCL14, CCL15, CCL18, CCL19, CCL2, CCL5, CCM2, CCNB1IP1, CCNE2, CCNG1, CCNL1, CCNYL1, CCR1, CCR2, CCR5, CCR6, CCR7, CCSAP, CD14, CD163, CD163L1, CD180, CD19, CD1A, CD1D, CD2, CD209, CD22, CD247, CD27, CD28, CD300A, CD300LF, CD37, CD38, CD3D, CD3G, CD46, CD48, CD5, CD52, CD53, CD6, CD7, CD79A, CD79B, CD80, CD83, CD84, CD86, CD9, CDC14B, CDC14C, CDC42EP5, CDC50B, CDC7, CDIP1, CDK8, CDKL1, CDKN2A, CEACAM6, CECR2, CELF2, CENPV, CENPW, CEP135, CEP152, CEP170, CEP55, CEP70, CEP89, CERK, CERT1, CETN2, CFAP20, CFAP263, CFAP68, CFB, CFDP1, CFLAR, CHAC2, CHD6, CHD9, CHEK1, CHI3L1, CHI3L2, CHMP4B, CHPF2, CHST11, CHST15, CHST2, CIITA, CIMAP3, CIPC, CIRBP, CISD3, CKAP2, CKLF, CLC, CLCN3, CLCN5, CLDN12, CLEC1A, CLEC2D, CLEC4A, CLEC4E, CLEC7A, CLIC2, CLMB, CLPTM1L, CMBL, CMYA5, CNIH3, CNTN1, CNTN3, COA1, COA3, COBLL1, COCH, COL17A1, COL4A5, COL4A6, COLGALT1, COQ3, CORO1A, CORO1B, CORO7, COTL1, COX20, COX5B, COX7C, CPE, CPEB4, CPNE5, CR1, CR1L, CR2, CREB3L2, CREG1, CRELD2, CRIP1, CRISP3, CRLF1, CRLF3, CRTAC1, CRTAM, CRYGS, CRYZL1, CSDE1, CSF2RA, CSF2RB, CSK, CSNK1G2, CST7, CTBS, CTHRC1, CTLA4, CTNND1, CTPS2, CTSB, CTSC, CTSD, CTSS, CTSZ, CWC27, CXCL1, CXCL13, CXCL16, CXCL2, CXCL6, CXCL8, CXCR5, CXCR6, CXXC5, CYB5A, CYB5R1, CYB5R4, CYBA, CYBB, CYBC1, CYLD, CYP2J2, CYP4F22, CYP51A1, CYRIA, CYSLTR1, CYTH1, CYTH4, CYTIP, D2HGDH, DAPL1, DARS1, DAXX, DBT, DCAF7, DCAKD, DCANP1, DCDC2, DCP2, DCTN4, DCUN1D4, DDAH1, DDHD1, DDI2, DDO, DDR1, DDX39A, DDX42, DDX5, DDX50, DDX54, DEDD, DEGS1, DEGS2, DENND10, DENND1C, DENND3, DENND4B, DENND4C, DENND5B, DERL1, DERL3, DGAT2, DGKD, DHRS13, DHX35, DHX40, DIAPH3, DIO2, DIP2B, DIP2C, DIPK1A, DIPK2A, DISP1, DLAT, DLG1, DLG2, DLG3, DLG5, DLGAP1, DMAC1, DMAC2L, DMKN, DNAH1, DNAH14, DNAJA4, DNAJB1, DNAJB9, DNAJC10, DNMBP, DNMT1, DOCK10, DOCK11, DOCK2, DOK2, DOK3, DOK6, DONSON, DPCD, DPP10, DPP4, DPY19L4, DPY30, DRAM1, DRG1, DST, DSTYK, DTL, DTNBP1, DTX3L, DUOXA1, DUSP2, DUSP22, DUSP4, DUSP5, DYNC1I2, DYNC1LI2, DZIP3, EAF2, ECHDC2, ECI1, ECT2, EDEM3, EEF1A2, EEIG2, EFCAB11, EFS, EGFL6, EGR2, EGR3, EHD1, EIF1AX, EIF4A2, EIF4B, EIF4EBP2, EIF4ENIF1, ELAPOR2, ELF5, ELMO1, ELMO3, ELOVL5, ELOVL6, ELOVL7, ELP2, EML4, EMP2, EMX2, ENKD1, ENSA, ENTPD1, ENTPD3, ENTPD5, EOMES, EPB41L1, EPB41L3, EPHA5, EPHX2, EPS15, EPSTI1, ERAP1, ERBB2, ERBB3, ERBB4, ERCC6L2, ERICH5, ERLIN1, ERLIN2, ERN1, ESD, ESRP2, ESRRG, EVI2A, EVI2B, EVL, EWSR1, EXD2, EXOC6, EXOC6B, EXOC7, EXTL2, EYA4, EZH2, F13A1, F2R, F2RL1, FABP5, FABP6, FAHD2B, FAM114A2, FAM117A, FAM135B, FAM149A, FAM162A, FAM174A, FAM174B, FAM181B, FAM20B, FAM219B, FAM3B, FANCD2, FAR2, FARP1, FAS, FASLG, FAT2, FAT3, FAXDC2, FBH1, FBL, FBP1, FBXL13, FBXL4, FBXO16, FBXO21, FBXO34, FBXO6, FBXO7, FBXO9, FBXW10B, FBXW7, FCER1G, FCGR1A, FCGR2A, FCGR2B, FCGR2C, FCGR3A, FCGR3B, FCHSD2, FCMR, FCN1, FCRL1, FCRL2, FCRL3, FCRL4, FCRL5, FCRLA, FDCSP, FDFT1, FERMT3, FGFR1OP2, FGFR3, FGR, FHIT, FICD, FKBP11, FKBP4, FLI1, FLNB, FLVCR2, FMNL1, FMO5, FNBP1, FNBP1L, FNDC3B, FNTA, FOLR2, FOSL2, FOXO1, FOXP2, FOXQ1, FOXRED1, FPR1, FPR3, FREM2, FRMD4B, FRMD6, FUT9, FXYD5, FYB1, FYN, FYRD1, FZD1, FZD3, FZD5, GAB3, GADD45B, GALNT10, GALNT12, GALNT2, GAMT, GAPT, GAREM1, GARNL3, GAS2, GATA2, GATA3, GATM, GBP1, GBP5, GCA, GCC1, GCLC, GCNA, GCNT1, GCOM1, GCSH, GDA, GEMIN8, GEN1, GFM2, GGACT, GID4, GID8, GIMAP1, GIMAP2, GIMAP4, GIMAP5, GIMAP6, GIMAP7, GIMAP8, GIT2, GJB5, GJB6, GKN1, GLDN, GLIPR1, GLIPR2, GLMN, GLRX3, GLS, GLTP, GLYR1, GNA11, GNAQ, GNAS, GNG12, GNG2, GNG7, GNPDA1, GOLGA1, GOLT1A, GOSR2, GPALPP1, GPC3, GPD1L, GPR15LG, GPR171, GPR18, GPR183, GPR34, GPR37, GPR65, GPR85, GPRASP2, GPRC5C, GPSM3, GRAMD2B, GRAMD4, GRTP1, GSTO2, GSTT1, GSTZ1, GTF2A2, GTF2F1, GTF2I, GTF3A, GTSE1, GUCY1A1, GUCY1B1, GZMA, GZMB, GZMK, H1-2, H2AC11, H2AC13, H2AC14, H2AC15, H2AC16, H2AC17, H2AC18, H2AC19, H2BC12, H2BC12L, H2BC21, H2BC9, HACD3, HACL2, HADH, HAPLN3, HAUS5, HAVCR2, HCK, HCLS1, HCST, HDAC2, HDAC7, HDAC9, HDDC2, HDGFL3, HECA, HECW2, HELB, HELLS, HELQ, HEMK2, HEXIM1, HEY1, HEYL, HFE, HHAT, HHEX, HHIP, HIBADH, HIF3A, HIGD2A, HIVEP1, HIVEP3, HLA-A, HLA-B, HLA-C, HLA-DMA, HLA-DMB, HLA-DOA, HLA-DOB, HLA-DPA1, HLA-DQA1, HLA-DQA2, HLA-DQB1, HLA-DQB2, HLA-DRA, HLA-DRB1, HLA-DRB3, HLA-DRB4, HLA-DRB5, HLA-E, HLA-F, HLA-G, HLF, HLX, HM13, HMGB3, HMGCS1, HMGCS2, HMGXB4, HMMR, HNF1B, HNRNPA2B1, HNRNPC, HNRNPDL, HNRNPU, HOMER1, HOMEZ, HOXA1, HOXA10, HOXA11, HOXA13, HOXA3, HOXA5, HOXA9, HOXB5, HOXB8, HOXC4, HOXD1, HPCAL1, HPS5, HPSE, HS3ST1, HS3ST5, HS3ST6, HSD11B1, HSDL2, HSP90AB1, HSP90B1, HSPA1A, HSPA1B, HSPA6, HSPB1, HTATSF1, HTT, HVCN1, ICA1, ICA1L, ICAM1, ICAM2, ICAM3, ID4, IDH1, IER5, IFFO1, IFI16, IFI27, IFI30, IFI6, IFIT2, IFNAR2, IFNG, IFT140, IFT22, IGF1, IGFBP2, IGFLR1, IGK, IGL, IGSF3, IGSF6, IKBKB, IKBKE, IKZF1, IL10RA, IL11RA, IL12RB1, IL13RA1, IL15, IL15RA, IL16, IL17RC, IL18BP, IL18R1, IL1R2, IL23A, IL23R, IL2RB, IL2RG, IL32, IL6, IL6ST, IL7R, ILDR1, IMMP2L, IMPDH2, INA, INPP5B, INPP5D, INPP5F, INTU, IPO11, IPO5, IQGAP2, IRAK1, IRF1, IRF4, IRF6, IRF8, ISG15, ISG20, ISOC1, ITGA4, ITGA8, ITGAL, ITGAM, ITGB2, ITK, ITPKB, ITPR2, ITPRIPL2, IVD, JAK1, JAK3, JAML, JARID2, KANK1, KANSL1L, KBTBD11, KBTBD8, KCNA2, KCNJ15, KCNJ2, KCNK2, KCTD12, KCTD14, KCTD2, KCTD5, KDM2B, KDM4C, KDM7A, KIAA0040, KIAA0930, KIAA1191, KIAA1958, KIF16B, KIF21B, KIF5C, KIF9, KIZ, KLF12, KLF15, KLF3, KLHDC2, KLHDC9, KLHL14, KLHL2, KLHL21, KLHL24, KLHL27, KLHL5, KLHL6, KLHL7, KLHL8, KLHL9, KLRB1, KLRG1, KLRK1, KMO, KNTC1, KPNA2, KREMEN1, KRT20, KSR2, KYAT1, L2HGDH, LACC1, LAD1, LAMA3, LAMP3, LAP3, LAPTM5, LARGE2, LAT, LAT2, LAX1, LCA5, LCK, LCP1, LCP2, LDAF1, LDHB, LEAP2, LEF1, LEKR1, LGALS9, LGR4, LILRB1, LILRB2, LIME1, LIN7C, LINGO1, LMBRD1, LMNB1, LNPK, LONRF1, LOX, LPCAT2, LPIN1, LPIN2, LPXN, LRCH4, LRP6, LRP8, LRR1, LRRC1, LRRC23, LRRC3B, LRRC49, LRRC57, LRRC8C, LRRC8E, LRRFIP2, LRRK1, LRRTM4, LSM10, LST1, LTAP1, LTB, LTB4R, LTBP4, LTF, LY86, LY9, LY96, LYL1, LYN, LYSMD2, LYZ, LZIC, LZTFL1, MACF1, MACROD2, MACROH2A1, MAG, MAGED2, MAGEE1, MAGI3, MAGIX, MALT1, MAML3, MAN2A2, MAOA, MAP2K3, MAP3K1, MAP3K14, MAP3K7CL, MAP3K8, MAP4K1, MAP4K4, MAP4K5, MAP7, MAPK1, MAPK10, MAPK13, MAPK14, MAPRE2, MARCHF1, MARCHF3, MARCHF8, MARK1, MAST3, MAST4, MBD1, MBD2, MBD4, MBNL1, MBOAT2, MBTPS1, MCC, MCCC1, MCL1, MCM5, MCOLN2, MCU, MCUB, MCUR1, MECOM, MED28, MEF2C, MEGF10, MEI1, METAP1, METTL16, METTL3, MFAP3L, MFF, MFNG, MGAT2, MGAT4A, MGLL, MGST1, MGST2, MICA, MICB, MIF4GD, MIPOL1, MIS18A, MIS18BP1, MKNK1, MKRN1, MLF1, MLKL, MLLT10, MMP12, MMP28, MMP9, MNAT1, MNDA, MOAP1, MOB1A, MOB3A, MOCS2, MON2, MORC1, MPEG1, MPHOSPH9, MPP7, MPZL1, MPZL2, MRC1, MRM2, MRPL19, MRPL50, MRPS28, MS4A1, MS4A14, MS4A4A, MS4A6A, MS4A7, MSI2, MSL3, MSN, MSRB1, MSX2, MTAP, MTCL1, MTERF2, MTF2, MTFR1L, MTHFD1L, MTHFD2, MTHFSD, MTMR11, MTMR14, MTMR3, MTMR9, MTURN, MTUS2, MTX2, MUC15, MVK, MX2, MXD1, MYCBP2, MYD88, MYDGF, MYO19, MYO1B, MYO1F, MYO1G, MYO5A, MYO6, MYO7A, MYO9B, MYOF, NAA10, NAAA, NABP1, NAMPT, NAP1L2, NASP, NAV3, NBEAL1, NBPF1, NBPF10, NBPF11, NBPF12, NBPF14, NBPF15, NBPF20, NBPF3, NBPF8, NBPF9, NBR1, NCF1, NCF2, NCF4, NCK1, NCKAP1L, NCOA2, NCOR2, NDE1, NDNF, NDRG2, NDUFA10, NDUFAF4, NDUFAF6, NDUFS4, NDUFV3, NEBL, NECTIN1, NECTIN3, NEDD4L, NEK11, NEK6, NELFA, NELFCD, NEMP1, NEO1, NET1, NF1, NFAM1, NFATC1, NFATC2, NFATC3, NFKBID, NFKBIE, NFKBIZ, NGRN, NHSL3, NIBAN3, NICOL1, NIN, NINJ1, NIPAL4, NIPSNAP1, NIPSNAP2, NKG7, NKIRAS1, NKTR, NLRC3, NLRC4, NLRC5, NLRP1, NMI, NNAT, NNMT, NOD2, NOG, NOP53, NPAS2, NPC1, NPHP1, NPTXR, NR2F6, NR3C2, NRAS, NRCAM, NRG2, NSD2, NSG1, NSUN7, NT5E, NTF3, NTN3, NTNG1, NTRK3, NUAK2, NUB1, NUCKS1, NUDC, NUDT12, NUP210, OAS2, OCIAD1, OCLN, OGFRL1, OLFML2B, OPTN, OR2A5, ORAI2, ORAI3, OSBPL10, OSBPL2, OSBPL3, OSR1, OSTM1, OTUD5, OXCT1, P2RX5, P2RY10, P2RY13, P2RY8, PACRG, PAH, PAIP1, PAK6, PAPOLA, PAPSS2, PAQR8, PARD3, PARD6G, PARG, PARP12, PARP14, PARP15, PARP9, PARVA, PARVG, PASK, PATL2, PATZ1, PAX5, PBX1, PCBD1, PCBD2, PCCA, PCDH17, PCDHB5, PCED1B, PCLO, PCM1, PCNP, PCP4L1, PCSK7, PCYOX1, PDAP1, PDE4B, PDE4D, PDE4DIP, PDE6D, PDHA1, PDIA3, PDIA4, PDIA5, PDK1, PECAM1, PEG10, PEG3, PERP, PEX13, PEX19, PFN2, PGAP1, PGAP4, PGGHG, PGM2, PGPEP1, PGR, PGRMC1, PGRMC2, PHB1, PHF10, PHF13, PHF19, PHF21A, PHF3, PHKA1, PHLDA1, PHLPP1, PHPT1, PHTF1, PHYHIP, PIAS2, PIERCE1, PIGF, PIGP, PIGS, PIGV, PIGZ, PIK3AP1, PIK3CD, PIK3R1, PIK3R2, PIK3R3, PIK3R5, PIKFYVE, PILRA, PIM2, PIP4K2A, PIP5K1B, PIR, PJA1, PKHD1L1, PKNOX1, PLA2G12A, PLA2G4A, PLA2R1, PLAAT4, PLAC8, PLAU, PLCB4, PLCD1, PLCD3, PLCE1, PLCG2, PLCL2, PLEK, PLEKHA5, PLEKHA6, PLEKHG6, PLEKHH1, PLEKHH2, PLGRKT, PLIN2, PLIN5, PLLP, PLPBP, PLPP2, PLPP5, PLPPR4, PLXNC1, PM20D2, PML, PNISR, PNOC, PODNL1, POFUT3, POGK, POLA1, POLD3, POLE2, POLR1D, POP4, POU2AF1, POU2F2, PPAN, PPAN-P2RY11, PPARA, PPFIBP1, PPFIBP2, PPIL4, PPM1H, PPME1, PPP1R13L, PPP1R16B, PPP1R3B, PPP1R3C, PPP1R9A, PPP2R5C, PPP3CC, PRDM15, PRDX5, PRDX6, PREX1, PRF1, PRKAB2, PRKACB, PRKCB, PRKCQ, PRKD2, PRKG2, PRKX, PRMT5, PROM1, PRRG4, PRRX1, PRUNE1, PRXL2A, PSD3, PSMB8, PSMB9, PSME2, PSTPIP1, PTAFR, PTER, PTGDS, PTGR1, PTGR3, PTK2, PTPN1, PTPN22, PTPN7, PTPRC, PTPRCAP, PTPRD, PTPRE, PTPRF, PTPRJ, PTPRR, PTPRU, PURA, PVALB, PVRIG, PWWP3B, PXMP4, PYGL, PYHIN1, QDPR, QKI, QSOX1, RAB11A, RAB11FIP2, RAB27A, RAB33A, RAB35, RAB38, RAB40B, RAB40C, RAB4B, RAC1, RAC2, RAD52, RAD54B, RAI1, RALBP1, RALGPS1, RAP1GAP, RAPGEF6, RAPH1, RASA2, RASEF, RASGRP1, RASGRP2, RASGRP3, RASL11B, RASSF2, RASSF4, RASSF6, RBBP9, RBFOX2, RBM24, RBM26, RBM33, RBM38, RBMX, RBP4, RBPJ, RCOR3, REC8, RECQL, REEP6, REPS2, RESF1, RFESD, RFLNB, RFTN1, RFX5, RGCC, RGS18, RGS19, RHEB, RHNO1, RHOA, RHOBTB3, RHOF, RHOH, RHOQ, RHOU, RIPOR2, RIPOR3, RMC1, RMND5B, RNASE2, RNASE4, RNASE6, RNF125, RNF157, RNF166, RNF180, RNF213, RNF39, RNF43, RNGTT, RPL14, RPL17, RPL22, RPL5, RPLP0, RPN2, RPRD1A, RPRM, RPS24, RPS27, RPS6KA3, RPS6KC1, RRAGB, RRBP1, RRM2, RRP7A, RSBN1L, RTN1, RTN4, RTN4RL1, RUBCN, RUBCNL, RUFY3, RUNX3, RWDD3, RXRA, RYBP, S100A8, S100A9, SACK1B, SACK1F, SAE1, SALL1, SAMD12, SAMD3, SAMD5, SAMD9, SAMD9L, SAMHD1, SAMSN1, SAP18, SASH3, SATB1, SBF2, SC5D, SCAF4, SCAMP1, SCAND3, SCD, SCIN, SCML4, SCN3A, SCNN1B, SCO2, SCRN3, SCUBE2, SDAD1, SDC1, SEC11C, SEC14L1, SEC24D, SEL1L, SELENOP, SELL, SELPLG, SEMA3E, SENP8, SEPTIN1, SEPTIN10, SEPTIN6, SEPTIN7, SEPTIN8, SEPTIN9, SERP2, SERPINA1, SERPINB13, SERPINB9, SESN3, SESTD1, SETMAR, SFMBT2, SGF29, SGK3, SGPL1, SH2B3, SH2D1A, SH2D3A, SH2D3C, SH2D4A, SH3BP5, SH3D19, SH3GL2, SH3KBP1, SHANK2, SHB, SHFL, SHH, SHROOM1, SIAH2, SIDT2, SIGLEC1, SIGLEC10, SIGLEC15, SIL1, SIPA1, SIRPA, SIRPG, SIT1, SIX2, SIX6, SKAP2, SLA, SLAIN2, SLAMF1, SLAMF6, SLAMF7, SLAMF8, SLC15A3, SLC16A5, SLC16A6, SLC16A7, SLC19A2, SLC1A4, SLC1A5, SLC22A5, SLC25A19, SLC25A45, SLC26A1, SLC26A2, SLC2A11, SLC2A14, SLC2A3, SLC2A5, SLC2A6, SLC35E1, SLC36A4, SLC38A10, SLC38A12, SLC38A2, SLC39A6, SLC44A3, SLC46A3, SLC5A7, SLC66A3, SLC6A16, SLC6A6, SLC6A8, SLC7A6, SLC7A7, SLCO2B1, SLFN11, SLITRK6, SLK, SMAD2, SMAD5, SMAD6, SMAD7, SMAP2, SMARCA1, SMARCC1, SMC4, SMC6, SMCO4, SMIM19, SMURF1, SMYD2, SMYD3, SNAPC3, SNCAIP, SNCG, SNRK, SNRPN, SNURF, SNX10, SNX12, SNX15, SNX22, SNX31, SNX7, SOCS3, SOD2, SOHLH2, SORD, SORL1, SORT1, SOSTDC1, SOWAHC, SOX15, SP100, SP110, SP140, SP140L, SPAG16, SPAG9, SPATA13, SPATA6, SPATA7, SPCS3, SPIB, SPICE1, SPIN1, SPIN3, SPIRE1, SPNS1, SPOCK2, SPOPL, SPRED2, SPTLC1, SPTLC3, SQOR, SRC, SRGAP2, SRGAP3, SRGN, SRI, SRM, SRP19, SRPRB, SS18, SSH2, SSH3, SSR4, SSTR1, SSX2IP, ST13, ST3GAL4, ST3GAL5, ST6GAL1, ST6GALNAC2, ST8SIA4, STAB1, STAG3, STAMBPL1, STAP1, STARD4, STAT2, STAT3, STAT4, STAT5A, STEAP2, STEAP3, STK10, STK17A, STK17B, STK36, STK39, STK4, STON1, STRIP1, STX11, STX6, STXBP6, SUB1, SUCLG1, SUDS3, SULF2, SULT1C2, SULT2A1, SUMF1, SUOX, SUSD6, SUZ12, SYMPK, SYNE2, SYNGR1, SYNJ1, SYPL1, SYT1, SYT11, SYT17, SYT8, TAB2, TAC1, TACC3, TAFA2, TAGAP, TANC2, TANGO2, TAP1, TAP2, TASOR, TBC1D1, TBC1D10C, TBL1X, TBX3, TCAF1, TCEA3, TCEAL2, TCEAL8, TCEAL9, TCF12, TCF4, TCF7, TCIRG1, TDG, TDO2, TEAD1, TENM2, TENT5C, TEP1, TESC, TFCP2, TFCP2L1, TFDP2, TFEC, TGFBR1, TGFBR3, TGIF1, THAP4, THEMIS, THEMIS2, THNSL1, THRA, THRB, THUMPD3, THYN1, TICAM2, TIFAB, TIGAR, TIGD6, TIGIT, TIMM44, TIPE2, TJP2, TKFC, TLCD3A, TLCD4, TLE1, TLE2, TLE3, TLR10, TLR2, TLR8, TM4SF1, TM6SF1, TM9SF3, TMC6, TMC7, TMC8, TMCC1, TMED4, TMED7, TMEM106A, TMEM117, TMEM131L, TMEM140, TMEM156, TMEM164, TMEM167A, TMEM176B, TMEM18, TMEM183A, TMEM192, TMEM205, TMEM237, TMEM245, TMEM25, TMEM273, TMEM50B, TMEM64, TMEM9, TMEM97, TMF1, TMOD1, TMPRSS11E, TMSB10, TMSB4X, TMTC2, TMTC3, TNF, TNFAIP3, TNFRSF10A, TNFRSF10B, TNFRSF1B, TNFRSF25, TNFRSF9, TNFSF13B, TNFSF14, TNIK, TNIP1, TNKS, TNNI2, TNNT3, TNS4, TOB1, TOLLIP, TOM1L1, TOMM20, TOMM34, TOMM70, TOP1MT, TOP2A, TOR1AIP1, TOR3A, TP63, TPBG, TPM3, TPRG1L, TRA, TRAF1, TRAF3, TRAF3IP3, TRAFD1, TRAK1, TRAPPC10, TRAT1, TRIB1, TRIB2, TRIM2, TRIM22, TRIM32, TRIM33, TRIM45, TRIM59, TRIM7, TRIQK, TRNP1, TRPV6, TSFM, TSHZ1, TSLIG3A, TSLIG3B, TSPAN12, TSPAN14, TSPAN6, TSPYL1, TSPYL5, TSR2, TTC13, TTC3, TTC8, TTLL5, TUB, TUBB2B, TUBG2, TUFT1, TUG1, TUSC3, TUT7, TXLNB, TXLNG, TXNDC15, TXNDC17, TXNDC5, TXNL4A, TYMP, TYMS, TYROBP, U2AF1, UBASH3A, UBE2D4, UBE2E3, UBE2J1, UBE3D, UBE4B, UBL3, UBLCP1, UBTD2, UGDH, UGGT1, UGGT2, UGT8, UNC5B, UPK1B, UQCRB, URI1, USP15, USP20, USP30, USP31, USP34, USP45, USP47, USP7, UST, UTP4, VAMP1, VAMP7, VANGL1, VAPA, VASH1, VAV1, VAV3, VCAN, VCP, VDAC2, VEZF1, VGLL3, VILL, VMP1, VNN1, VNN2, VOPP1, VPREB3, VPS13C, VPS35, VSIG1, VSIG2, VSIG4, VSIR, VSTM2A, VWA8, WARS1, WARS2, WAS, WASF3, WDFY4, WDR48, WDR5B, WDR77, WDR83, WDR89, WEE1, WIF1, WIPF1, WIPI1, WLS, WNK1, WNK3, XAF1, XBP1, XCL1, XCL2, XK, XPO6, XRRA1, YAP1, YARS1, YIF1B, YIPF6, YME1L1, YPEL2, YPEL5, YTHDC1, YWHAH, ZAP70, ZBP1, ZBTB10, ZBTB41, ZBTB7C, ZC3H12D, ZC3H13, ZCCHC7, ZCRB1, ZCWPW2, ZDHHC11, ZDHHC2, ZDHHC3, ZEB2, ZFAND1, ZFHX3, ZFHX4, ZFP28, ZFP36L2, ZFYVE21, ZFYVE9, ZHX1, ZHX2, ZIM2, ZMIZ2, ZMYND11, ZNF10, ZNF101, ZNF132, ZNF16, ZNF185, ZNF19, ZNF222, ZNF229, ZNF236, ZNF254, ZNF280D, ZNF281, ZNF285, ZNF320, ZNF33B, ZNF346, ZNF366, ZNF395, ZNF415, ZNF43, ZNF440, ZNF471, ZNF486, ZNF493, ZNF510, ZNF512, ZNF589, ZNF626, ZNF641, ZNF662, ZNF667, ZNF670, ZNF677, ZNF711, ZNF749, ZNF792, ZNF83, ZNF831, ZNF84, ZNF846, ZNF91, ZNF93, ZNFX1, ZNHIT6, ZSCAN4, ZZEF1

Column: 1471-2164-10-199-S7.xls-Tabelle1-Genes
Caption: from the database independent of our results (see Additional file 6 and Additional file **7**)  Additional file 7Matrix of the top 100 T-cell probe sets, the corresponding gene names and the results of the clustering analysis (clustering number and clustering colors). Biomarker search with Genevestigator [33]. The algorithm has not yet been published. The target "T-lymphocytes" was compared to all high quality human data, and the top 100 probe sets were determined. Gene expression array results for these probe sets ("presents") were loaded and clustered. Clustering results are shown in Figure 3B  Click here for file
Genes (72): ACAP1, ARHGAP15, ARHGAP45, BCL11B, BICDL1, BTG1, C16orf54, CCDC88C, CD2, CD247, CD28, CD3D, CD3G, CD5, CD6, CD69, CD7, CHRM3, CTLA4, EIF1, EPC1, FLT3LG, FYN, GATA3, GBP5, GIMAP2, GIMAP5, GPR171, HERPUD2, ICOS, IKZF1, IL12RB1, IL2, IL7R, ITGB7, ITK, KLRB1, LAT, LCK, LEF1, LTA, LTB, LY9, MAP4K1, MGAT4A, NCOR2, NLRC3, P2RY8, PYHIN1, RASGRP1, RCAN3, RGS1, RHOH, RNF103, RNF125, RTKN2, SH2D1A, SIRPG, THEMIS, TIGIT, TMC8, TNFSF8, TRA, TRAF3IP3, TRAT1, UBASH3A, WIPF1, ZAP70, ZBTB24, ZC3H12D, ZNF101, ZNF831

Column: 1471-2164-10-199-S6.xls-Tabelle1-Genes
Caption: probe sets were generated from the database independent of our results (see Additional file **6**)  Additional file 6Matrix of the top 100 B-cell probe sets, the corresponding gene names and the results of the clustering analysis (clustering number and clustering colors). Biomarker search with Genevestigator [33]. The algorithm has not yet been published. The target "B-lymphocytes" was compared to all high quality human data, and the top 100 probe sets were determined. Gene expression array results for these probe sets ("presents") were loaded and clustered. Clustering results are shown in Figure 3A  Click here for file
Genes (50): AFF3, ANKRD20A1, BANK1, BLK, CCL17, CCL22, CCR7, CD19, CD37, CD40, CD79A, CD79B, CXCL8, CXCR4, CXCR5, CYSLTR1, FCER2, FCMR, FCRL1, FCRL3, FCRLA, GNG8, HLA-DMB, HLA-DQA1, HLA-DQB1, HSH2D, IGL, IL21R, INPP5D, IRF4, IRF5, LTA, LY9, MS4A1, NIBAN3, PARP15, PAX5, POU2AF1, RALGPS2, RARA, RHOF, RUBCNL, SLAMF1, SOCS1, SPIB, ST6GAL1, STAP1, TCL1A, TLR10, WDFY4
